Paper: PMC8863964
Source: Rummagene, which extracts columns of genes from supplementary tables. Genes are given as human symbols even where the study used another organism, and not in the table's order.

Column: Table3.XLS-Supplementary_Table_3-ID
Caption: Click here for additional data file
Genes (30): ADM, ANGPTL4, CXCR4, EDN1, EGF, EPO, FABP5, FLT1, HLA-DQB1, HMOX1, ICAM1, KDR, MET, MIF, NDRG1, NOS1, NOS2, PGF, PLAU, PLAUR, PPARA, PTGS2, STC2, TEK, TGFA, TGFB1, TNFAIP3, VEGFA, VEGFC, VIM

Column: Table4.XLS-tcgaUniCox-gene
Caption: Click here for additional data file
Genes (11): EPO, FABP5, FLT1, KDR, NDRG1, PLAU, PLAUR, PPARA, TEK, TGFA, TGFB1

Column: fgene-13-711142.nxml--Name
Caption: of EPO, TGFB1, TGFA, and PLAUR, but low expression of TEK in tumor samples (**Table 1**)  Five hypoxia- and immune-related genes expressions in low and high risk groupsEPOTGFB1TGFATEKPLAUR
Genes (5): EPO, PLAUR, TEK, TGFA, TGFB1
